Paper: PMC12591211
Gene lists read by software from the paper's tables and supplementary files (Rummagene). Names were converted to human gene symbols, whatever the organism studied; row order is not kept.

Column: ADVS-12-e03480-s001.pdf-1-KIR2DL3
Genes (13): CCL3, XCL1, CCL4, IGFBP1, CCL4L2, IGFBP2, CSF1, SPINK2, TIMP3, IGFBP7, XCL2, KLRC1, KIR2DL4
